Paper: PMC7837487 (part 1 of 2)
Gene lists read by software from the paper's tables and supplementary files (Rummagene). Names were converted to human gene symbols, whatever the organism studied; row order is not kept.

Column: ppat.1009215.s008.xlsx-D_All_IPA_USRs_1608_DEGs-Upstream_Regulator_direct_and_indirect
Caption: from Cytoscape analysis of up-regulated DEGs at 12 hours post vaccination (MQ vs SCV12hQ) (**S2C Table**)  Gene lists and bioinformatics of mouse responses.(XLSX)  Click here for additional data file
Genes (2341): PSAP, FCER1G, CCN2, RXRB, PECAM1, NLRC5, CD1D, CAT, NR4A2, LEF1, PRKCZ, TNNI3, GPR84, MMP9, WT1, SNW1, RBM14, EIF4EBP1, RACK1, HOXA10, KLK8, CD151, INPP4B, ITGAL, PHEX, CA9, MTPN, KRT17, FGF2, FUT4, AXIN1, ADIPOR1, FOXP3, YY2, NR3C2, NOTCH1, STS, OSCAR, CCL15, NLRC3, UBA7, CYP4F2, RBM5, MYBPC1, CD209, STC1, GATA4, TRIM21, GPR68, TAPBP, SQSTM1, F7, CD5, IL31, ACTL6A, ZFP36, EZR, S100A8, CCL19, EFNA1, LAMP1, IL9, ICAM1, CXCL9, H1-2, IL33R, CBX5, IL2RG, AHI1, PTHLH, KLRC1, HDAC7, MUC1, ABCB4, CTSC, PON3, SIRT4, CLCA2, STAG2, IL36G, MAP2K5, GAS7, IGF2, EDN3, ITGAE, TCF20, ING2, FBXO42, GMNN, ANKRD42, BAG2, CLEC6A, SP2, SMAD5, DES, SELE, ADAM17, TSC1, GIPR, ACP1, PDE3B, NTRK1, KLF3, STK38, MTF1, SERPING1, TRIM28, LILRB4, TFAP2C, POSTN, LIMA1, TLR8, NOTCH2, LGALS9B, TCIRG1, IL4, SPDEF, ALB, KDR, SDC1, RPS3, KDM1A, NPY1R, CLDN2, CD163, DEK, CSF1, TRPV4, TXN, VIPR1, H3C6, TNFAIP3, CNR1, NOS1, GPER1, PIK3CA, STAB1, ARID5A, CDK19, PIAS2, FOXO3, ELK3, CYB5R4, MYH6, C5AR2, SAV1, SART1, PTK2, NOS2, CXCR4, TCIM, PARPBP, SIGIRR, HOXA13, PAF1, RNF216, CXCL14, KRT10, MRTFB, IL11RA, PPIF, DDT, STAT3, VAV2, PEBP1, NOX4, IFNL1, VDR, RAPGEF4, MYRF, CD36, ERF, PADI4, IL17C, TPSG1, CREB1, XBP1, MYBBP1A, ADRA2A, CYP1B1, VTCN1, TET2, PRKAB1, MDM2, UCN, TLCD3A, SLC25A13, HSPB3, BAX, HLA-A, FFAR4, ARNT2, FHL2, ELAVL1, NR2E1, PI3, SLC39A4, MAP2K7, PPRC1, PARP14, HGF, ERBB2, CTR9, CSRP3, CIITA, KLRB1, CUX1, TACR1, ISL1, VEGFA, TRIM66, KMT2D, FGF3, PTEN, FYB1, TINCR, ENPP2, ZNF148, TRPS1, IRF2, CNR2, GTF3A, TRAF1, PLA2G4A, YARS1, PLAA, CDC37, THRA, MATK, IFNW1, UBE3A, SOX5, ALDH1A2, FLI1, APOA1, ANPEP, PRKDC, DAB2IP, GRHL2, KRT14, MAPK1, NEDD9, GCLM, ADORA2A, SLC16A1, GAB1, MAP2K3, C6, TNFRSF6B, TYR, HSPG2, UXT, SUMO2, IL18, FGF10, CBLB, CREM, LIN28B, FCER1A, CRP, ATP6V0A2, STAMBP, BCLAF1, IFNA7, LRP6, S100A9, RUNX3, GDNF, VEGFB, XRCC6, PLK2, AMBP, NR1I3, ATF5, IRF1, GDF5, CXCL17, EFNA2, PPARGC1A, TGM2, JAG2, WNT7B, UBD, ADCY7, SERPINE2, NPS, FCGR2A, APOE, SEMA3F, PMEL, BRD7, HMGA2, STK40, RAG2, DCN, FANCA, ZMIZ2, TRD, SOX9, MUC2, HECTD3, JUP, TRIM59, SMAD2, SBDS, VAV3, TIMP1, FOXO6, HBB, KLF6, MBP, ATE1, IGFBP3, FCGR1A, TBP, ESR2, ZBTB7B, IL36RN, CRH, COPA, ITGAM, FZD7, NHERF1, FEM1A, CCR2, SULF1, PLCE1, MARCO, C3AR1, ADAM8, F2RL3, CEBPD, CSF3R, FOXO1, RCAN1, LGALS9, PLD1, HOXA9, BBS12, SH3KBP1, CTSE, EFNA5, ATF2, PARG, PLP1, SMAD4, IL12RB1, MMP8, OPRM1, ZNF300, PROS1, KCNE3, CLEC4D, SCARB2, COMMD1, ADAMTS12, MEF2D, LDLR, CFTR, JUNB, DUSP10, HSPD1, C5, CD34, AQP7, PER1, PAEP, PDCD1LG2, IRF7, SNAI1, TNFRSF12A, NOTCH3, RAB23, ABCD1, PARP1, TEX11, NFATC3, ICOS, VCAM1, ZFP64, MAVS, LRP1, XRN2, PELI1, ASCL2, CASP10, CIP2A, S100A7, DUSP5, MYBPC3, TRAFD1, RGMB, TRAF3IP2, RGS10, SALL4, CEBPG, GNB2, IFNA8, ERRFI1, HMOX1, ZBTB33, NR3C1, OLFM4, IFNGR1, HLA-C, GJC1, SOCS3, SP1, SLC7A11, PPM1B, CEBPE, HPGDS, CLIP1, DMP1, OMG, NUMBL, STIM1, CORT, IL6ST, SHARPIN, DEPTOR, PLAUR, APBA3, RAPGEF3, GCA, DYRK1A, STAT5B, ZMYND10, PHB1, SH2B3, PTGS2, ULBP2, CEACAM6, SLAMF9, ZNF350, RAP1B, CBFA2T3, TRIM24, RORC, XCL1, PTX3, ALDH3A2, PIKFYVE, PLAU, TRIM27, VCL, SGMS1, LIPE, PROC, IKBKB, SMARCD1, PRDM1, ARHGAP21, IFNAR1, CRY1, TRG, ELK1, PHLPP2, KAT5, FGFR4, MRTFA, CAPN1, RNF17, GTF2B, CITED2, IRF5, SLC3A2, EPO, RB1CC1, ATF3, CD200R1, SIGLEC1, ERBB4, MMP2, CYP2J2, RNF41, MEX3A, FGF1, IRAK4, TLR7, CYCS, CEACAM7, PSMD10, TXNIP, LCOR, LRBA, KLF4, UCHL1, C1QA, CARM1, MTUS1, BSG, NCOA3, PLAAT4, IL7, HOXC8, IKZF1, AGO3, TNFRSF4, DDB2, JAG1, CSF2RB, TNFSF13B, CYRIB, ONECUT2, ADA, GAS6, BAG1, WAS, CD244, EAF2, RPL22, FGG, TG, TLR2, TRAF6, ARHGEF2, SMAD7, SOX4, TNFAIP2, F2R, ABCC1, RAB11FIP3, MAFB, SMYD5, VTN, CYP2C8, USP18, MMP1, MEN1, IL5, ZXDC, AHNAK, SOS1, EIF2AK1, CASR, PADI2, BCL3, NMU, BTC, ID2, ITGB1, PRDM4, ARHGAP31, DNAH8, PTBP1, BTRC, CDKN1B, GTF2I, KNG1, PROK2, DLK1, ETV4, EGR1, DKK1, EP300, CYP1A1, CD180, PGRMC1, DRD1, MTOR, UFD1, TNFSF4, EIF4EBP2, ENTPD5, CD300E, NEFL, PRKD1, PSEN2, PPARG, WLS, TYK2, CDKN2A, CXCL6, CEACAM1, NCSTN, THRB, CXCR2, TRIM38, STUB1, TUFM, KCNIP3, GAST, STK4, FCAR, GATA3, NLRP12, IL24, CCR5, PEMT, H2AZ1, MLANA, ITGB7, PILRA, ADAR, PCBP2, NACA, CHRM4, ITGAX, ELF1, FGF7, HBEGF, IL17B, MAP3K2, PAX5, LTBP1, GATA2, TRPM2, NR1H2, TRIM13, RBL1, EIF4A3, MOGAT1, LIPG, IFNE, IL21, CRYAB, REN, POU5F1, SMPD1, IL15RA, BMP4, AKIRIN2, ZC3H14, CRTAM, PCDH11Y, BTK, RBCK1, BICD2, PLEKHA1, AZU1, NQO1, SERPINB7, IL1RN, MERTK, S100P, IL6R, DPP4, RBP3, ETV3, EEF1D, ELF4, BRCA1, ARIH2, LYZ, NFIX, MUC4, TRPV1, CSF1R, TCF7L2, HAVCR1, TNFRSF18, IL10RA, CHRM3, STAP2, SOX6, ANG, CLU, IGFBP7, CHADL, CHD1, IL33, RARG, ING4, TAC4, NOD2, STAT2, GATAD2A, ADM, ANKRD17, ITGBL1, PTPA, LAT, RALBP1, KCNN4, IKBKG, GFRA2, TANK, HRH1, CCN5, PIM1, STRAP, EGLN1, CD38, GPNMB, HRG, MVP, IFNA6, PRKCE, MAP3K8, UCP2, DGKA, RELA, LAX1, KAT2B, MSC, ACTN4, CCL3L3, CX3CR1, THBD, TNFSF10, TNFRSF13C, TIGIT, LGALS1, NAB2, CBX7, PTPN12, CFB, CCL2, ZNF750, HAND2, RASGRF1, ITGA1, CARD11, HDAC11, TRB, SERPINE1, SETD7, RGS1, F2RL1, MGAT5, LECT2, EMD, ATF7, UBE2I, SPP1, PILRB, TAF4B, ADGRF5, FOXA1, KIF3A, USF2, OSM, IL36R, P2RX7, RIDA, PNN, IPMK, RNASE2, NTRK2, TBX5, SMAD1, CSNK2B, ACKR2, PRKAA1, ACOD1, CDKN1A, KEAP1, WNT5B, RIGI, FOLR1, TNIP1, SUMO3, HEXIM1, SRGAP1, ZNF281, TLR3, MAPK3, E2F1, KLK3, ARL5B, S100B, RARB, TGFBR1, RSPO1, XPA, CCL21, SLC2A1, IRAK1BP1, FASN, ASH1L, PRKCA, KDM3A, IFIT2, NFATC2, THBS4, IL25, RPS6KA4, ARRB1, NPLOC4, GREM1, PDE4A, ACE2, S1PR3, TARDBP, TSPAN33, SERPINF1, SUB1, DPH5, CCND1, NKX2-1, CRTC2, PRDX1, TGFB1I1, MMP13, GPR65, PKP2, KLF11, SAFB, DYSF, OSMR, PTGS1, LY6E, MAPK10, TRIM50, SLC16A2, MID2, BRAF, HERC5, INSIG1, UGT2B15, MET, EPHB1, TIGAR, HMGB1, PTGIR, RPS6KB1, FCGR2B, POPDC2, ODC1, HSPB8, AZI2, POMC, SS18, PDCD4, SGPL1, KRT18, LTB, WNT1, PTPRR, MAPK7, CD8B, MARCHF1, NOS3, UGT2B17, AQP4, KCNK9, LILRB3, RUBCN, MLX, EDN1, TBL1XR1, ISG15, RAP1GAP, LRRC19, REG3A, KCNK2, MMP14, MAPK13, SH2B1, PIK3R1, PIAS4, PML, NHERF2, HLA-DRB1, PPP3CA, TNFRSF10B, PRAME, PPT1, KLK5, TGFA, CXCL2, TNFRSF14, MED13L, MNT, TEAD2, MPL, CYP27B1, CISH, BCL2, NRAS, HDAC6, ABCA1, RB1, BTG2, UCN2, KIT, JUN, PIGR, APOA4, MYC, FECH, CTSB, ZEB1, NCOR2, BRD4, YOD1, TSLP, GNAS, CLOCK, CLEC12A, SUV39H1, NKX2-3, IRF6, PIK3R2, ANGPT1, EPOR, XDH, MEF2C, CTF1, S100A11, ENO1, EIF2AK2, MACROH2A1, SELP, ROCK2, RGS2, ST6GALNAC2, SPARC, TBX21, MAP3K7, C3, ETS2, MGLL, ZBP1, B4GALT1, IL15, GSTP1, CASP7, MEOX2, PLEC, BCOR, ADAM12, TRIM8, SULF2, ZAP70, NFKBIB, TEAD4, RHOA, GABBR1, RPRD1B, NFKB1, SCARA3, PTPN1, IRF3, PPP1CC, MYOD1, EXT1, SEMA7A, USP21, GPC3, SMARCC2, IFNA21, F2, LCP2, TWIST1, DDX4, FKBP5, ITK, HSF1, SFRP5, IGFBP5, SERPINB2, NAMPT, HAMP, DHX9, TF, LPL, EGFL7, HTATIP2, RHBDD3, SATB1, GAPDH, CASP6, PDLIM2, TNFRSF1B, CRY2, NELFB, DIO2, LY86, FOSL1, IRF9, FASLG, SH2B2, KPNA1, MC4R, A4GALT, SCGB1A1, PNPT1, RRM2, PPARA, SMAD6, BIRC2, MAS1, IL20RB, GRK2, POLR2A, PSMB8, NODAL, NR1H4, CCR4, FGR, RELB, MEFV, ETS1, TP63, NTN1, GNAI3, RHOB, ETV5, ZC3HAV1, FLT3, HDAC2, SLAMF6, IL36B, CD27, NR4A1, CD44, IL23A, UPF2, BPIFA1, PDX1, RAC2, SIAH2, PKD1, ALK, SAMSN1, DHCR7, GRN, ERO1A, BCL2A1, ARF6, CXCL12, CXCR3, ACOX1, CBFB, OXT, SFRP1, FSTL1, ELF3, THBS1, HCK, LAMA5, LMO2, DOCK2, PTGER1, WWOX, DUSP22, HNRNPAB, SLC6A1, UBA1, MLST8, CAPN3, NCF1, DCTN4, FFAR3, TPP2, CTSG, TIMP3, PURA, INHA, PPARD, TNFRSF9, OGA, ST6GAL1, PTGES, JAK2, NR0B2, NDFIP1, CTSS, TRAF4, CHRNA7, IQGAP2, ITGB6, MSR1, APCS, RAB10, NFKBIE, SOAT1, IFNA16, ID3, PLEKHA2, ETV6, SLC9A3, CD300LF, PIN1, RARA, KLF2, WDR5, TNF, GHRHR, CCL18, HEYL, CEBPB, TLR1, GUCY2C, KLF8, LTB4R, NF2, IL16, LITAF, JAK1, NGFR, NR1D1, GSN, EHF, GRP, TGFBR2, HSPB2, FES, PTPN11, ATP6V0D2, HIF3A, MMP12, CD247, MYOCD, CD3E, LATS2, ULBP1, HAS2, TRIM36, HOXA3, ORAI1, HIVEP2, HNRNPA1, HEY2, ESR1, CXCL13, ANGPT2, LGALS3, PRKCI, SPN, ENTPD1, ROBO3, HSP90AA1, TRA, GPD1, ZNF382, EZH1, MAPK11, HLX, SDC4, TRPA1, DNMT1, RSPO3, KLF5, CLEC4M, IGF2BP1, FN1, KLRD1, SPI1, RC3H1, MKNK2, INSR, IRF4, TUG1, GLI2, GCLC, NHLH2, BCL2L11, MN1, EGLN3, CPB2, TGFB3, VAV1, SIRT6, PLK1, NME2, WNT5A, PDGFB, EGR2, CTNNB1, F10, RASSF1, IL32, ADAM15, IRS1, ANXA7, IL18BP, PLG, C1QTNF12, USP22, EDNRA, SPZ1, PTK2B, P2RY2, GPR34, CLEC10A, POU2F2, ARL16, NCF4, PXN, RUNX1, ITGB2, SST, IL26, HNRNPD, RNASEL, FZD5, MAP3K5, RPS6KA3, FPR2, EEF1A2, PFKFB3, NRG1, NOG, ALOX5, ATF1, PTPRE, LYN, ADORA3, TSC2, PDE5A, CD55, TRAIP, SOD2, RANBP9, METRNL, CD8A, TRIL, ALOX15, TICAM1, DDX17, TFRC, ENG, WNT3A, CASP4, NOD1, IL17RB, VASP, SSTR2, ARRB2, NLRC4, SCAP, CST3, ITGAV, MED12, TOLLIP, IFNA5, TWIST2, PLIN1, BTNL2, UCP1, SP3, NR5A2, SERPINA4, MAPKAPK2, TNFAIP8, ABCC9, SLC19A1, NQO2, AFP, TRIM25, PTMA, NCOA2, SEPTIN9, TAB1, SMARCA2, HLA-G, RHOH, RXRA, DOK2, PDE4B, ADIPOQ, SMCR8, PELP1, HIC1, NTS, EPHA2, IGF1R, GPS2, TIFA, HCAR1, C5AR1, CARD14, RNF122, TOPBP1, IFI30, C1QTNF6, MAP3K1, SIN3A, AR, TRIM58, GNB1, CACNA1A, BCL6B, GPX1, LILRB1, CSF3, PDE6B, NLRX1, WNT7A, ACP5, TAF4, SOST, BIRC5, NCR2, SRC, IDH1, MAPKAP1, EIF2S1, HOXA7, PTPRJ, SASH1, EGF, MAT2B, FGF16, METTL3, USF1, SIRT1, HNRNPK, PES1, H1-6, KLK6, FGF18, GPR17, PRKCB, IKZF3, ING1, COL2A1, LOXL2, DACT3, TRIM37, LIF, PRDM16, PGF, PPP1CA, MAP2K1, RAD51C, CCL5, STAT6, CRADD, MEP1A, TAC1, TDP2, THPO, CDH1, FGFR3, SYK, PELI2, SENP1, TRIM63, RDH8, SULT1E1, CHRNA1, JAK3, SPON2, INHBB, PIEZO1, GNAI1, AKT2, PARP9, CHRM1, INS, EFNA3, DMD, BCAP31, LILRA2, BIRC3, PODXL, IFNL3, VEGFD, IFNAR2, NLRP3, PROK1, YWHAQ, HLA-E, TICAM2, CR1L, SMARCD3, FOXO4, IDO1, MAPK12, NBEAL2, FADD, PSEN1, CCN1, FOSB, FBXO32, INHBA, L3MBTL1, GPR183, ZC3H12A, ZNF521, CCDC88B, NTF3, B4GALNT1, IKZF2, IL2, SMURF1, CYBA, TNFSF11, NFE2L2, HAS1, PTPN6, AZGP1, TNFRSF11B, DTX1, PAX3, PTPN3, EBI3, SMARCA4, PON2, FST, PLA2G2D, SLC4A1, CASP1, ADRB3, SLC12A3, TSPO, NKX3-2, CYP2E1, PLK4, CCR1, EPHB6, ZC3H12C, RPTOR, APC, DNASE2, CD69, CREBBP, ADCYAP1, INPP5D, DLX3, STING1, MARK2, NUCB2, TREM1, NLRP11, CRHR2, FANCC, KDM6B, IFIH1, NPM1, PGR, SMARCB1, MAP2K6, LY75, FCMR, ACAN, DGKH, SERPINA1, GNMT, CDC73, CD226, EZH2, DDIT3, TAL1, RLN2, CNTF, CIC, GNA14, GFI1, DEF6, NCOR1, SHC1, CAV1, IFNA17, POR, MDM4, ABCD2, TREX1, ITGB3, CLEC11A, BMP7, AXL, IFNK, LUM, CFLAR, TLR5, AKT1, BGN, PIAS3, FGA, MYOC, ELMO1, RAF1, TLE1, GNAQ, NCOA5, CD40LG, USP25, CNOT7, DKK2, STAU1, IL10, SUMO1, SOX11, CCL1, XRCC5, STAR, HMGB2, NFKBIA, MAP3K14, NCOA1, CD19, ACVR2A, KMT2C, SOX2, RHO, SCARA5, AHSG, CLEC7A, CCNT1, PSMB11, WRN, AMH, IL27, GLI3, AGO4, SAA1, HMGN1, RARRES2, CLIC4, AVP, BAK1, IFNG, ATG7, ASAH1, CCL3, WDTC1, GRAP, CNOT3, CEBPA, GSK3B, HSD17B14, SIRPA, PRDX2, HMG20A, TNFRSF17, RPS14, PIM2, CRKL, SCD, STAT4, BRD2, RPS6KB2, RTKN, SETDB1, ETV1, CASP8, MTTP, CD300LD, BPI, BSCL2, RETN, CD14, VHL, LGALS3BP, OLR1, PA2G4, B2M, NRF1, AKAP10, EREG, PPP1R1B, ADCYAP1R1, TBL1X, PDE4D, RNASE1, KRAS, RASGRP4, PLA2G2A, BAG4, TRIM5, VCP, IL9R, ZBTB32, IFNGR2, ELL, P2RY1, COCH, IL1A, GNRH1, RIPK1, DUSP1, ATAD2, PLA2G2E, EIF2AK4, DLG4, MARCHF3, MST1R, IL2RA, IL17A, RIPK2, TLR4, PHF8, F3, OLIG2, RUNX2, RETNLB, TBK1, EIF4E, P2RX4, PRSS2, TFAP4, SLC7A2, MAT1A, ITGA4, PLCG2, TNFAIP6, PDK4, IGF1, CD46, CC2D1A, BMPR1B, MADD, PRKAB2, IL1B, CCL11, MAP2K4, DYNLL1, PDK2, CD2, SCARB1, PIM3, SIRT3, TXN2, IFNA10, AIMP1, ERC1, CD28, ZMPSTE24, HDAC4, CSF2, FOXP1, MCOLN2, CTBP1, CSK, GNLY, ACVR1C, TIA1, TFDP1, BDKRB2, MICU1, LBP, CCR6, CD6, CALR, LPAR1, SCIMP, IGBP1, IL3, TGFB1, KL, CACTIN, MYD88, FABP4, APP, ARNT, SH3RF1, CHUK, MYBL2, CD47, CAMK4, TRIM9, TOP2A, C1QTNF1, PON1, CD24, CCK, SLC16A3, ABCA4, GZMB, PTGER2, CD70, SNRK, INHBC, MED13, RNASEH2A, FOXA2, DAZ2, CD40, ZG16, ATXN3, MITF, HIRA, IL17RA, DLC1, IL21R, RASAL3, MAPK14, AIP, ANGPTL2, IL1R2, STX3, HNF4A, IL12A, PRNP, TRPC1, MRE11, GABARAP, TXK, ORMDL3, DOCK8, NFATC1, IFI16, TFPI2, TNFSF15, GPBAR1, NPSR1, TCF21, IL6, IQGAP1, AREG, MAP2K2, COLEC12, BNIP3L, NFKBIZ, MALT1, IL13RA2, CCR7, HRH3, RAC1, ITCH, ERN2, FABP5, IHH, TRADD, IL18R1, FTH1, RNASEH2B, DHX15, CBL, CTSZ, AIM2, FOXF1, NOP58, IL20, FGF19, GNAI2, HNRNPA2B1, HRH2, ERG, G6PC3, FAM3B, BCL11B, PRKCD, SMAD3, ELANE, NPC2, HSPA5, GDF15, LTF, TNFRSF1A, C7, TNIP3, CLEC4E, CCN6, BDKRB1, PIMREG, GFI1B, STX2, IL18RAP, HNRNPC, CXCL1, TYROBP, CLEC1B, SOCS1, TPSD1, TRAF5, RBP4, LYST, MSTN, IL10RB, GATM, UBE2D1, HSD11B1, IL31RA, YAP1, KITLG, EGFR, TOR2A, TNK1, SPHK1, LCK, FSCN1, CLEC4G, EHMT1, MAP3K4, PF4, IFNL4, LMNA, HSP90B1, PTPRC, TNFRSF25, IL1RAPL1, PIK3CG, GALP, LRRC26, GNAZ, PSMD4, NRIP1, F13A1, CBLC, FLT4, S100A12, CDK9, LPIN1, SASH3, RAMP1, EIF3I, GRAP2, SPATA2, NDRG1, ABCA7, CD276, FOXN1, HNRNPU, FGF13, PPIG, FOXL2, MAPK8IP1, HLA-B, ERN1, PROKR1, HRAS, MC3R, CD200, SENP6, NCR1, CD274, SORT1, CD86, PDPK1, VIP, CPEB1, SNAI2, EED, GIP, IKBKE, ATG5, AMELX, BCL10, HOXD3, PTGDR, BMP6, SNAPIN, ABCG1, NFKB2, RAB7A, PCSK1, ATP8A2, UTP18, CTLA4, ADAM10, TIRAP, AGT, STK3, VLDLR, RORA, CCL22, PROCR, CDK5R1, ZBTB7A, CRLF1, CD82, CD81, GATA1, HSPB6, RET, PSMB10, FKBP8, PLA2G6, OPA1, FUS, REL, BAP1, BLVRA, MYB, S100A6, F5, ATIC, AQP11, YBX1, NFYA, SGPP1, IL4I1, H3C14, INAVA, SNX17, PTAFR, VSIR, A2M, IL12B, IGFBP2, NIBAN2, ZNF106, VGLL3, DAXX, SELPLG, FAAH, YBX3, NSD2, CX3CL1, ITGA9, RBBP8, ANXA2, SPIB, EOMES, BMX, DNMT3B, SLC13A1, OSTM1, TFEB, BECN1, HOXA11, ASCC1, HDAC1, CYP7A1, PYCARD, AQP3, EFNA4, ELF2, GPR132, ATG16L1, PTPN22, UNC5B, EIF2AK3, IFNB1, IL1R1, FOXC1, FLOT2, TAB2, BMPER, STK11, NFIL3, PTPN2, CXCL8, NRTN, RIPK3, BACH2, ACVRL1, CSTB, TPR, LTA, ARL11, IFNA4, GADD45A, PPP4C, CDKN2B, C9, CEACAM21, KDM2B, ID1, GLI1, GLIS2, VIPAS39, CD83, CDK2, SND1, LPA, IL13, BCL6, AMD1, CD33, CIRBP, PLSCR1, SLPI, EYA4, OPRD1, HBP1, GJA1, GABPA, ST8SIA1, TGFB2, ELK4, SNCA, SIM1, HOXA5, TGIF1, LY96, TRAF2, ADORA2B, UNC93B1, IL20RA, BMPR2, MBTD1, CCN3, TLR10, MDGA2, SP110, SGPP2, BMP2, BACH1, LRP5, MED1, HDAC8, RPS6KA5, RNF31, PPP1R15A, SRF, S1PR2, SMO, DICER1, XIAP, MGP, NGF, APEX1, FZD9, OGG1, TNFSF18, PKM, CBR1, PRF1, CGAS, NOSTRIN, TNFRSF10A, PRDM5, HPS1, DRD5, ZFPM1, CALCA, TFEC, TNFSF12, CD48, AOPEP, ST14, DDX5, IL27RA, MST1, RBPJ, VCAN, MS4A1, TCF4, GHRL, LDB1, RAG1, CHI3L1, LAIR1, NFAT5, FAIM2, TP73, FGFR2, LGALS8, PPP2R5C, ZMIZ1, PRL, RPSA, SARM1, TMSB4X, HTR7, YY1, ANXA1, ZYX, BRMS1, NEUROG1, TSHZ3, CEL, HDAC3, ANKH, AIRE, RND3, ADM2, IL37, MRC1, IL22RA2, STX11, TYRO3, FGFR1, HADHA, TEK, IL36A, ATF4, CTCF, DDX3X, MEMO1, IL1RAP, DHX58, PRKAA2, TCF3, SOX3, LEP, L2HGDH, FOS, DBH, SERPIND1, NUPR1, IFNA2, CERS5, SYVN1, CAMP, KLHL21, PRKCQ, HMGA1, CLDN7, EBF1, CARD8, KIR2DL4, ILK, FBN1, TSC22D3, AKAP12, ZEB2, ACKR1, PRKCH, ZNF467, IL17F, GDF9, TREM2, ATP6AP2, ZNF395, UPF1, TNFSF9, BCL2L1, S100A4, CDH4, CLEC2A, TRIM67, COL1A1, IL11, JUND, CDC25B, IFNA14, GSTK1, PLAT, TBXT, GCH1, AGTR1, GLRX, PINK1, ERBB3, ACSL4, EPCAM, SOCS6, GDF2, POU2AF1, ERAP1, TP53, ZNF217, FXYD5, PHLPP1, IFNLR1, DUSP4, AHR, HPSE, ECSIT, SMURF2, NPY5R, PTGFR, CARD9, RPE65, EPAS1, GNPAT, RABGEF1, HCAR2, CD7, PSMD14, ORM1, IRAK2, NUMB, CFH, APOL1, DGCR8, CYBB, EPHX2, TCL1A, IRAK3, COQ7, MSLN, NANOG, MAML1, PAK1, CASP3, CNPY3, RAB7B, CRBN, FLT3LG, CTSK, PPP3CB, HTT, SMPD2, ABL1, NGLY1, COL18A1, NKX3-1, TERT, TLR6, CCDC88C, NEK6, IL2RB, AGER, LGR4, P2RY4, DNAJB4, DNAJB6, TRIM33, PTH, ITGA2, HOXD10, ENPP7, CES1, ITGB5, BST2, HDC, IRS2, TSC22D1, GNA15, IRAK1, KISS1, ATP7B, MAP3K3, CD80, HIF1A, PLA2G10, SFTPA1, NR1H3, CD9, CDK8, SREBF1, ICAM5, PRSS8, CIDEA, GCG, TEAD1, B4GALT6, CD4, ANXA6, TNFRSF8, HSPB1, DGKZ, FAT1, DOK1, FAF1, PTH1R, ELN, MAPK9, NFKBID, AGTRAP, IRF8, SCNN1A, IL4R, OGT, IL7R, BID, CCL4, MIF, IGL, FUT7, CEACAM5, WBP2, CMA1, NCR3, PPP2CA, LRPAP1, PCBP1, NRP1, SAFB2, FOSL2, SFTPD, GSK3A, PLCG1, SELL, GH1, CDH11, MMP3, CXCL5, PRMT2, IL22, PDCD1, SP7, IL19, RALA, WWTR1, CXCL10, S1PR1, LTBR, NT5E, TRIM71, APOH, LATS1, TIPE2, NPPA, FYN, TNC, DUSP14, TNFSF14, SPHK2, SLC39A8, SEMA4D, B3GNT2, SLC40A1, TRAF3, FAS, IL12RB2, ALDH2, KIDINS220, CD160, NEK7, GAB2, HOXB13, CERK, STAT1, LAT2, CXCL3, CDC42, MOG, TFCP2, ITGA5, CYLD, CSF2RA, SAMHD1, RNF11, CDX1, PRTN3, WWP2, TLR9, TAP1, WARS1, ADRB2, MAPK8, CYP1A2, GHSR, LCN2, CEACAM3, DACH1, TAF12, NXF1, PCSK9, BAD, SMARCA1, CD5L, UBE3C, RASGRP1, PSMB9, HPX, CCDC134, PTGER4, DNMT3A, ITIH1, ARID3B, LEPR, ATM, POU2F1, GRM5, FBXO25, GMFG, SOD1, HAVCR2, PLTP, ZBTB16, NPC1, NAAA, STAT5A, XAF1, GHR, ALOX12, LILRA4, PIP5K1B, KCNA3, LRRC32

Column: ppat.1009215.s008.xlsx-D_All_IPA_USRs_1608_DEGs-Upstream_Regulator_direct_only
Caption: from Cytoscape analysis of up-regulated DEGs at 12 hours post vaccination (MQ vs SCV12hQ) (**S2C Table**)  Gene lists and bioinformatics of mouse responses.(XLSX)  Click here for additional data file
Genes (536): CBL, TGIF1, NAB2, TP53, KCNIP3, ACTN4, LCOR, HOXA9, WAS, HIVEP2, CBX5, PPARG, CUX1, GTF2I, TARDBP, ZFP36, IFT57, HDAC6, SIM1, ID3, HMGA1, DNAJB6, TRIM25, POU5F1, ZBTB17, HDAC3, GLIS2, ENO1, CDK8, EHMT1, RIPK3, EOMES, RBCK1, TBP, ID1, NFATC1, ZNF148, TAF12, CSF1R, BRD4, WDR5, PPARGC1A, NOTCH3, FOXO3, GATA2, SND1, HOXD3, SMAD3, CTNNB1, SOX11, HIF3A, ELANE, TCF12, STAT6, LMO2, TRIM66, HNRNPA1, TDP2, NR3C2, YBX1, HEYL, MYOD1, MEN1, YAP1, HDAC7, RORA, KDM3A, DDX17, NR1I3, POU2F1, AHR, MEF2C, FOXA2, PTBP1, HDAC4, GATA3, FOS, TXK, CEBPE, BAG1, CD44, RUNX2, NPM1, IRF7, AR, SIRT2, JUND, MTPN, ZXDC, ZNF281, CCNT1, HMGN1, SNAI2, TAF4, IRF5, THRB, TCL1A, TFCP2, SIAH2, HMGB2, UCHL5, FOSL1, NKX3-1, TRIM37, AIRE, SPIB, SOX2, WWTR1, POLR2A, ID2, XRCC5, MEOX2, SOX9, SMYD5, KMT2C, DEK, ETV4, NFIL3, IRF1, PCBP1, FOXL2, NRIP1, BTG2, IRF6, ABL1, HBP1, ARNT2, SIN3A, SMARCC2, MYC, CEBPA, USP21, MAML1, HNF4A, AIP, WBP2, KAT5, KDM6B, NR2E1, EBF1, FOSL2, PARP9, PPARA, TSC22D1, HEY2, TCF7L2, NSD2, POU2AF1, CERS5, HOXA13, GATA1, ZEB2, NFAT5, PRDM16, CCND1, TNFRSF13C, HNRNPU, ELF2, YY2, MDM4, PELP1, ATF7, NCOA2, TCF21, PIAS2, RCAN1, PURA, ING4, MRTFB, ZNF217, IGF2BP1, NLRC5, HTATIP2, EFNA2, NCOA1, GLI2, NFATC2, DLX3, HOXA7, PIAS3, USP22, ESR1, TBL1XR1, PML, CNOT7, NR1H4, CITED2, NACA, ETV1, TCF3, CIC, HMG20A, FUS, ARNT, FOXP3, RBM14, ELL, RARA, FOXN1, ASH1L, KIDINS220, NFKBIE, VAV1, STAT3, CBFA2T3, STAT1, PIAS1, CTBP1, USF1, HDAC1, RELA, LEF1, OLIG2, BCOR, RBPJ, KLF3, NR3C1, TWIST2, H3C6, ASCC1, NHLH2, SIRT1, SPZ1, NEUROG1, CEBPG, NFIX, REL, NKX2-3, NRF1, CEBPD, SIRT6, CDKN2A, PLSCR1, HIC1, NFKBIB, CDK9, TP63, CBFB, DNMT3A, NME2, ELF1, PA2G4, FOXP1, MYBL2, SMARCA2, YY1, ARID5A, HSF1, SMAD6, LITAF, GLI1, THRA, SMARCA4, TAF4B, TRIB3, RBL1, RB1, H2AZ1, CHUK, CREB3, NR1H2, NR1D1, KAT2B, BCL6, BRCA1, GRHL2, BACH2, BCL10, TBL1X, CTCF, NOTCH2, NOP58, CIITA, IKZF3, ASCL2, RARG, ECSIT, DNMT3B, UXT, NR1H3, SMAD4, MTF1, PSMD10, ING1, ATF4, SUB1, ATF1, TOPBP1, ACTL6A, WT1, ZNF467, BCL3, DAXX, ZEB1, IRF3, GTF3A, SP2, GFI1, XBP1, HDAC11, TRIM24, MSC, FOXO4, SMAD7, ETV5, RORC, SP3, ZBTB7A, PRKCB, GLI3, GATAD2A, MAFB, MAPK1, SETDB1, STK11, KDM1A, FHL2, FOXA1, HOXA5, LDB1, PYCARD, ELK4, EP300, NFE2L2, BRD7, BRMS1, CLOCK, SNW1, HLX, DNMT1, KLF4, TBXT, SMAD1, ETV6, MED12, IKZF1, PAX5, RBBP8, COMMD1, ZNF382, HMGB1, FLI1, BRD2, APEX1, STAT5A, NOTCH1, RXRA, MDM2, ESR2, VHL, PHB1, TFDP1, DTX1, CYLD, SRF, VDR, MRTFA, MEF2D, ETS2, SPI1, TRIM28, RPRD1B, SOX6, KLF5, PRMT2, PGR, NFKB1, FOXO1, PAX3, NFYA, HIF1A, MITF, ETS1, CDX1, CREBBP, KLF6, EHF, KLF11, APBB1, NCOA3, STAT2, PARP1, TWIST1, SOX5, EPAS1, EZH2, TSHZ3, STAT5B, STAG2, DDIT3, MLX, NFATC3, TEAD1, NR4A2, MYBBP1A, HOXB4, ZNF350, NR4A1, HTT, HOXA11, MED13, TP73, HOXD10, PPARD, PRDM1, RELB, ZFPM1, SMARCD3, GFI1B, SP7, ANKRD42, ING2, SMAD5, POU2F2, ETV3, NR0B2, TCF4, ERF, UBE3A, FEM1A, GABPA, SREBF1, KMT2D, BCL11B, TEAD2, ATF3, SMARCB1, VAV2, JUN, FOXO6, CD40, TFEC, TAL1, IRF8, GTF2B, ATF5, DDB2, IRF2, ELF4, EGR1, STAT4, GMNN, MYB, FOXC1, TCF20, CEBPB, ZBTB16, ELK1, EED, FOSB, MED1, GPS2, KHDRBS1, TEAD4, DACH1, TBX5, GAS7, SS18, NFKBID, ZNF750, GATA4, HAND2, ZNF300, PTH, SMAD2, SNAI1, FOXF1, ERG, TFAP4, SP1, NUPR1, NKX3-2, E2F1, EGR2, SMARCD1, SQSTM1, SOX4, PRDM5, HOXA4, ZBTB7B, KLF2, CARM1, ROCK2, ELF3, KLF8, BACH1, HEXIM1, SATB1, MUC1, PDX1, TSC22D3, HOXC8, ELK3, ZMIZ2, RUNX3, HOXB13, USF2, JUNB, YBX3, NFKBIA, IRF9, NCOR1, NR5A2, EAF2, NKX2-1, ATF2, CACNA1A, TRIM33, PIAS4, TRIM63, TGFB1I1, NCOR2, NFKB2, CDKN2B, TFAP2C, NANOG, HOXA10, MYOCD, RUNX1, PPRC1, NFKBIZ, TLE1, HOXA3, ARID3B, ZNF521, IRF4, HDAC2, RXRB, IFI16, KEAP1, TBX21, DDX5, NIBAN2, RARB, CREM, CREB1

Column: ppat.1009215.s008.xlsx-E_KO_mouse_papers-TLR
Caption: from Cytoscape analysis of up-regulated DEGs at 12 hours post vaccination (MQ vs SCV12hQ) (**S2C Table**)  Gene lists and bioinformatics of mouse responses.(XLSX)  Click here for additional data file
Genes (13): TLR4, PRKDC, STING1, TLR5, TLR1, ZBP1, TLR6, TLR8, TLR9, TLR2, TLR7, TLR3, MAVS
